Gene lists read by software from the paper's tables and supplementary files (Rummagene). Names were converted to human gene symbols, whatever the organism studied; row order is not kept.

Genes (46): ADAMTS10, ADAMTS13, ADAMTS14, ADAMTS15, ADAMTS16, ADAMTS17, ADAMTS18, ADAMTS19, ADAMTS3, ADAMTS5, CTSB, CTSC, CTSD, CTSF, CTSH, CTSK, CTSV, FAM20B, FAM20C, LOXL1, LOXL2, LOXL3, MMP12, MMP13, MMP14, MMP19, MMP2, MMP20, MMP21, MMP3, MMP7, MMP9, P3H2, P3H3, P4HA2, P4HA3, PADI2, PADI3, PADI4, PADI6, PLOD2, PLOD3, TGM2, TGM3, TGM5, TGM6
Column: v1.xml-Table_1-PTM

Paper: PMC11602344
